Paper: PMC10065024
Source: Rummagene, which extracts columns of genes from supplementary tables. Genes are given as human symbols even where the study used another organism, and not in the table's order.

Column: dddt-17-939.nxml--Key_Target
Caption: The molecular docking results are shown in **Table 2**  Docking Scores of Target Protein and Its Corresponding CompoundPIK3CGSchisanhenol BAKT1CitralNFKB1CHRM1CHRM2
Genes (5): AKT1, NFKB1, CHRM1, PIK3CG, CHRM2
